Paper: PMC6077247 (part 1 of 2)
Source: Rummagene, which extracts columns of genes from supplementary tables. Genes are given as human symbols even where the study used another organism, and not in the table's order.

Column: mmc2.xlsx-bio-GFPKIF1A_657-1105-AP-MS_HEK293_cells
Caption: 0.98, using SAINT (Significance Analysis of INTeractome) to score our AP-MS data (Figure S1A; **Tables S1**)  Table S1. bioGFP-KIF1A(657-1105)-Interacting Proteins, Related to Figure 1Contains data from affinity purification mass spectrometry analyses (AP-MS) (two biological replica) of bioGFP-KIF1A(657-1105) in rat brain extracts. PROTID = Uniprot accession code; gene name = corresponding gene name; Description = Protein name/description derived from ∗.fasta database; bioGFP_#PSM = number of PSM from bioGFP-only control AP; bioGFP_#peptides = number of peptides from bioGFP-only control AP; bioGFP(657-1105)_#PSM = number of PSM from bioGFP-KIF1A(657-1105); bioGFP(657-1105)_#peptides = number of peptides from bioGFP-KIF1A(657-1105); p value = probability score from SAINT (Significance Analysis of INTeractions, version 2.3.2) (Choi et al., 2011) analysis. 0 ≤ p ≤ 1, the higher the score the higher the probability for a given interaction; SAINT probability > 0.98 = proteins with a SAINT probability score > 0.98 are flagged as ‘TRUE’; AP-MS_HEK293_cells = value = #N/A, means that the homologous protein has not been identified in the control (CTR) AP-MS of bioGFP-KIF1A(657-1105) in HEK293 cells / value = gene name, means that the same homologous protein has been identified in the CTR AP-MS of bioGFP-KIF1A(657-1105) in HEK293cells
Genes (724): DDX3X, RAB3GAP2, UBA1, KARS1, PABPC1, USP24, AGO3, RPS25, SFXN1, SSBP1, NUMA1, GTF2H2, AZI2, PDZD11, TUBGCP3, HADHA, RPS13, PHB1, CYFIP1, CAMK2D, FAM91A1, CCT4, CSTB, DYNLL1, GTPBP4, PLEKHA1, KRT15, MCM2, PFKL, HMBOX1, CYFIP2, YWHAH, COXFA4, TUBB6, HSPA8, VIM, EIF2S1, PFAS, ASCC3, ADD3, HTRA2, PRPF19, GAPDH, PRDX1, PPL, DPYSL5, EXOC4, ALDH1A2, HSPA1L, IGF2BP2, UBAP2, NSF, KRT2, GART, GLYR1, GMPS, TUBAL3, KRT73, GSN, DDX6, PSMD1, KRT77, MCM3, CDK5, KRT80, AP2A2, BAG2, RPS7, NDUFA10, VDAC2, ACTBL2, TUBGCP2, ATP2B3, PKN1, ATP1A2, AFDN, HNRNPA0, TPI1, PLK1, TUFM, CETN2, GFAP, TOR1AIP1, MCM5, ANXA2, SEC61B, PPFIA2, SCFD1, APPBP2, GPSM1, PRPS1, ERCC2, SMARCA5, CTSD, PDK3, S100A6, KIF13B, PRDX3, LDHA, RPS3, SSR3, DIAPH1, GNE, ACACB, ABCB7, CIT, SAFB, CCT2, ILF2, HAX1, LRBA, SMC1A, TMEM33, ARAF, HSPA9, DDX17, RAB15, PCCB, TBK1, NDUFS7, TTC27, HNRNPH1, SF3B1, ATG9A, KRT76, ATP5MG, PPFIA4, LARS1, CAMK2A, KRT7, PCBP2, HDLBP, HNRNPUL1, RPL11, ERLIN1, XPO7, BCOR, PPP2R1A, SERBP1, NUP93, KPNA6, ACTC1, ARF4, RAB35, PAPOLG, COPA, PCMT1, HSPA5, KIF22, GMPPA, ZNRD2, TUBB2A, VPS35, SNW1, UBE2N, TARDBP, XPO1, SEC16A, MTHFD1, RPL10, FLNB, SLC25A10, ARF5, CDK1, HLTF, DDOST, MCM4, YWHAQ, VPS16, ATP2A2, TRIP13, TGM3, PYCR3, ALDOA, MSH3, PARP1, RPS3A, EIF3D, KRT6A, DDX19B, RPL12, NCCRP1, DVL3, RAB10, IMPDH2, HNRNPF, HNRNPC, NTPCR, RPS4X, IARS2, CLTC, KRT12, SMARCA4, AP1B1, OFD1, ATIC, ILF3, UBXN1, RBM39, TUBG1, TMEM201, RBM15, MAPK1, FEN1, VPS4B, AP2A1, DNAJA2, EIF4A1, PRDX5, RPL10A, RPS14, PHLDB2, RPL15, H2AC20, CAPZB, ATP5F1B, KRT10, TGFB1, SRP14, PCNA, FLII, CNN3, TOMM22, SMARCA1, TUBB2B, HSPD1, GNL3L, ABCF2, PABPC4, MRE11, KRT26, RUVBL1, HSP90AA1, VDAC3, KIF11, IPO5, MYO1B, ACACA, GGCT, LMNA, VPS4A, PSMC2, NUP160, HNRNPM, CDK4, LAS1L, MORC3, YWHAZ, TOP3B, ARHGEF2, RPL30, XRN2, KDM1A, GCN1, HERC2, ALB, PPP2R2A, GTF2I, PRDX6, DPYSL4, UFL1, NPEPPS, KRT17, KRT78, MAP4K4, PLS3, POLR2B, GBF1, KRT13, PPP2CB, PKN2, BLMH, GFPT1, MAP7D2, SEC24C, CTPS1, DHX15, MAGED1, KPNA5, CFL1, MPO, WDR6, NXF1, NEFH, ZBTB12, EIF3A, TUBB4A, INTS7, PAICS, NAA15, CS, LRRC40, YWHAG, S100A11, EEF2, HNRNPK, CAND1, PLCG1, IPO7, APOD, NDUFV2, PRPF6, CAPN1, COPB1, IMMT, ALDH18A1, ITPA, UNC45A, ACTB, KIF1B, SRSF7, SUPT16H, ATP5F1A, CCT8, AP2B1, HNRNPH3, MEN1, KRT4, SMPD4, MKI67, SMC4, CDC45, LRPPRC, RPS27A, MAGED2, UBAP2L, USP9X, UCK2, DARS1, EFTUD2, DHX9, GOLGA2, ALDH7A1, PFKP, AP3S1, PDPR, SEC23A, CPSF1, SLC25A22, DLG5, DNAJC13, SSR4, RUVBL2, RPLP1, DPM1, TUBA4A, NUP107, RPN1, PFKM, NUP214, RANGAP1, WAPL, HTT, SERPINH1, SMC2, XPOT, DDX39A, IARS1, NSUN2, GSTP1, ARG1, SF3B3, CNOT1, RPTOR, KRT79, KIF14, CTNND1, PDCD6, KNTC1, FYTTD1, SLC25A5, AKAP8L, SNRNP200, CBX4, SNRPF, SEC61A1, EEF1G, TPX2, PLBD1, KIF18A, RPS15A, RPL18, PRPF8, POLA1, MCCC1, ERLIN2, SLC3A2, NEK7, VPS51, LACTB, NUP205, PUM1, PRPH, HSP90AB1, TBL1XR1, PHKB, HIGD1A, YWHAB, PANK4, UQCRQ, KRT1, PHGDH, MATR3, ARCN1, RPL23, AIFM1, MORC4, ELP1, SLC27A4, SLC25A13, ATP1A1, PPFIA1, JUP, FXR1, NOP2, TAB1, NCAPG2, YTHDF2, TAGLN2, PPP1CC, PKM, YWHAE, RPUSD3, RANBP2, VARS1, GAPVD1, DCTN1, TRIM27, PC, NT5DC2, RPL26, EWSR1, FBXO45, SLC25A4, RFC1, LMNB2, HBB, KRT36, RPS29, ZMYM2, PHB2, KRT28, PIK3R4, TARS1, CAMK2G, UQCRC2, ERC2, TUBB1, SNX2, DHX36, PRDX2, KRT16, HACD3, ABCF3, AP3M1, HK1, RPS8, CAD, PGAM1, SKP1, KPNB1, CDC27, DHX30, DDX31, STT3A, RING1, KRT19, MSH6, LMNB1, DDX1, DDX21, XRCC6, DDX39B, ATP2B1, PRPS2, CAPZA1, EMD, FMR1, RCN2, LDHB, RPL22, PPIA, CAPZA2, ESYT2, ARL2, MARK2, LSM12, SIPA1L1, MCRIP2, PSMD2, TNPO3, TRAP1, CTTN, RPL38, SLC25A12, TUBA8, PYGM, ATP5F1C, DHX40, PKP1, SKIC2, PRMT5, PPIL1, IMP3, KRT84, TMCO1, DDX47, RPS10, PPP1CA, PCCA, DYNC1H1, RNF2, IQGAP1, DNAJC10, NDUFV1, FLNA, CCT6A, RBM15B, SRM, SPTLC1, MCCC2, NUP155, ATP5MF, SLC25A18, PSMC5, FXR2, TCAF1, ARL1, FASN, RO60, ACLY, EEF1A2, DDX20, CAT, CTU1, SLC25A3, FAM222B, STAT1, LENG8, RARS1, KRT8, FAM120A, PRRC2B, CHEK1, SNRPD3, CASP14, ANXA1, NEK9, TLN1, PFN1, ALDH9A1, ELAVL1, NUP153, PPM1F, ATP2B4, TOP2B, HNRNPH2, SNRPE, PPP2R2D, PSMD3, DDX5, STRAP, RPSA, SPTY2D1, RPL24, SLC25A11, FLG2, MAD2L1, ADAR, IRAK1, ADNP, MCM6, IGF2BP1, KLHL12, ABCD3, NUCLEOLIN, MYCBP2, POLD1, AMOT, AP3B1, RAN, NONO, SENP3, PSMA7, NAMPT, RPS27, TUBA1A, DDX50, DDX49, GIGYF1, TKT, NDUFS1, DLD, HSD17B10, STK4, RPS23, EIF3C, INA, TUBB4B, RPS5, DDX3Y, EIF4E2, KHSRP, HSP90B1, NDUFA13, WDR11, MTREX, SFPQ, CSE1L, KIF2C, ANXA11, CUL4B, KRT14, CTBP2, HSPH1, SEC13, SRBD1, TGM1, DSP, COPG1, PPFIA3, SURF4, NRM, KRT33B, COPG2, RPL7, EPRS1, GEMIN4, STRIP1, BCCIP, ACTN1, NLK, DIS3, KRT35, PYGB, DYNLL2, VDAC1, PGAM5, DIMT1, CCT5, NCLN, CAMK2B, EIF4A3, TCP1, KLHL26, RPLP0, PRDX4, CHUK, KRT25, CUL4A, PDCD6IP, RAE1, HSPE1, AIMP2, RPL14, NKRF, GFPT2, NEFM, DSG1, RPS16, LCP1, PPP1CB, MED23, MYO7A, HSPB1, NDUFS8, PNP, MCM7, MSH2, ACOT9, TNPO1, RAF1, TUBG2, KRT75, RPL18A, LCK, XIAP, EIF3F, LARP4, ATP6V1A, RBFOX2, TUBA1C, HSPA4, EIF3B, CDIPT, COIL, TDRD3, PKP4, STAT3, AHSA1, SMC3, ATP1A3, PDHB, KRT5, NCDN, CDK2, RPS9, DNAJB6, KRT71, ATP2A3, EIF3I, NCAPH, BTBD10, PSMB6, EIF4A2, FLNC, GRWD1, POLDIP3, RPL9, EML3, PDIA6, CCT3, SFN, MTHFD1L, TNKS, NUBP2, RPS11, SUN1, RDX, PRKDC, CTNNB1, ETF1, MYH14, ARF3

Column: mmc4.xlsx-bioGFP-TANC2-AP-MS_HEK293_cells
Caption: (Figure S4B). We followed those observations and characterized the interactomes of TANC2 and liprin-α (**Tables S3**)  Table S3. bioGFP-TANC2-Interacting Proteins, Related to Figure 6Contains data from affinity purification mass spectrometry analyses (AP-MS) (two biological replica) of bioGFP-TANC2 in rat brain extracts. PROTID = Uniprot accession code; gene name = corresponding gene name; Description = Protein name/description derived from ∗.fasta database; bioGFP_#PSM = number of PSM from bioGFP-only control AP; bioGFP_#peptides = number of peptides from bioGFP-only control AP; bioGFP-TANC2_#PSM = number of PSM from bioGFP-TANC2; bioGFP-TANC2#peptides = number of peptides from bioGFP-TANC2; p value = probability score from SAINT (Significance Analysis of INTeractions, version 2.3.2) (Choi et al., 2011) analysis. 0 ≤ p ≤ 1, the higher the score the higher the probability for a given interaction; SAINT probability > 0.90 = proteins with a SAINT probability score > 0.90 are flagged as ‘TRUE’; AP-MS_HEK293_cells = value = #N/A, means that the homologous protein has not been identified in the CTR AP-MS of bioGFP-TANC2 in HEK293 cells / value = gene name, means that the homologous protein has been identified in the CTR AP-MS of bioGFP-TANC2 in HEK293 cells
Genes (1403): MAGED2, GAK, RPS16, OGA, RPS28, SAMM50, PPME1, PRKACA, DVL2, WDR75, KIF2C, VDAC3, TGM3, PGK1, PEPD, RPTOR, TMEM201, GRM4, LRRC40, TARDBP, PSMA1, LRPPRC, FGG, S100A6, HSPH1, LYN, SDHB, RPL35, RAB6A, HTRA2, SNRNP70, ACTBL2, FERMT2, PNP, DAP3, NPM1, MYO18A, NUP210, KHDRBS1, GAPVD1, ADRM1, ABCF2, PGAM5, CAND2, BUD31, AGAP1, HAX1, TOP3B, ACOT9, CANX, TOMM40, SRP14, CDC37, CSTB, TUFM, RALY, SNRPB, TMOD2, DTNB, MTCL3, PRAF2, YTHDC1, BPNT1, ACIN1, HNRNPA2B1, FAF2, CSE1L, HSD17B10, RPS6KA3, PRKDC, HLTF, PRPF19, NDUFS2, FMR1, ATP5PO, PDCL, RPS6KA4, SRPK1, MAPK1, COPZ1, NCLN, LCLAT1, EIF4A3, UFD1, TMEM109, GBF1, MYO1C, PDXP, CRNKL1, ARCN1, COMMD2, TUBA1C, BAG5, VBP1, SYNJ2BP, PPP6C, SCRIB, NOL6, NDUFS8, TPM4, INTS4, NPLOC4, GMPS, TRMT5, NEK7, DLD, SSR3, USP10, PFKL, DRG2, FHL1, CAPZA1, CSNK1E, EFTUD2, HNRNPK, HS2ST1, ASCC2, PPP2CB, RTCB, TUBB2B, GSDMA, INTS11, AP3S1, ELOB, KLHL15, EIF2S1, RIOK2, ABCD3, FBL, AKAP17A, DDX6, HEATR1, RPS29, DNAJB1, KRT16, CTNND1, ATP1A1, COPS5, IPO4, JUP, MRI1, AAK1, POLR2A, SMC3, RPL27, ARHGAP39, ETF1, IPO11, ADAR, APRT, TFB1M, RPL39, SRSF1, STT3B, UBAP2L, MTDH, UBE2I, RPL19, AGFG1, DRG1, SLC25A15, PHB1, MTHFD1L, TECR, SF3B6, RAB5C, CDK1, CTBP1, ACTR3, KHSRP, IPO5, HNRNPC, ESYT2, VCP, AK4, HTT, RPS8, ALDH18A1, PDPR, CSRP1, URB1, CHD4, COIL, RAN, DNAJC11, TIPRL, GIGYF2, TAB1, WIPI2, TGM1, ARHGEF2, PSMB4, SF3A1, EIF3D, SLC7A5, CSDE1, SLC25A20, CDC20, STIP1, GSTP1, PCCA, FLNC, HNRNPR, RBM15B, GLYR1, PRKAA1, VARS1, WDR3, OBI1, TARS1, ANXA1, HK1, EIF4G2, SNTB2, PRPF31, SLC25A10, DHX38, NUB1, HSPA1A, SEC24C, PRPS1, PTDSS1, CRKL, COPE, PPP1CB, PRRC2A, PDCD6IP, PSMA5, LUC7L, COPG1, GMDS, NDUFS1, H1-0, MRPL12, TOX4, DNMT1, DNM2, CCT5, PAXBP1, RPL7, PTCD3, GC, SLC25A11, ACSL3, TRAPPC1, SLC25A13, LENG8, SF3A3, SART3, CLU, VPS16, RAB21, MTCH2, PTBP1, ASCC3, PCID2, DDX20, GFPT1, PWP2, TOP2B, PPP6R3, HP, PRDX2, ARF6, ILF2, SNU13, FAM91A1, MRPS23, SDHA, FYTTD1, SNTA1, PSMC2, KRT2, MAP4, PI4KA, RDH10, USP14, MRPL39, PDIA3, NUP214, VPS45, CNOT1, TMED10, SRP68, PGRMC1, OSGEP, TUT7, VIM, AIMP1, VKORC1, CTTN, TMOD1, FASTKD4, POLA1, VDAC2, PDIA6, UBE2M, CLUH, TWF1, CSNK1A1, ALDH1A2, NOP58, LARS1, ADD3, ZFR, CCT4, ANKFY1, YKT6, MRPS2, VPS35, MPRIP, ATP1B3, H2AZ1, MCMBP, NDUFA5, IMMT, HNRNPUL2, PICALM, VCPIP1, POLDIP2, BZW2, STN1, ARPC2, PATL1, ASNS, SPTBN2, MDN1, TUBGCP2, LUC7L2, SRSF7, HM13, DPM1, DCTN2, BRIX1, USP24, TPP1, COQ8A, KIF22, FASN, CSNK2A1, PARP1, MSTO1, NEFM, UTP18, AMY1A, RPL6, ELP2, POLH, EIF2B1, TM9SF3, SNX27, PAFAH1B2, PDLIM5, DDX50, SNRPD2, DNAJB12, SERBP1, CDC123, PELO, GTF2H2, SHPK, NOP2, SUGP2, GTF2I, MYO5A, HBB, TXNDC5, MLEC, XRCC5, EIF5A2, HNRNPA0, MCCC2, PSMB3, MTHFD1, PES1, EWSR1, TRA2A, GLO1, WARS1, SUGT1, KRT77, AIMP2, PUF60, EEF2, GNG12, CDC5L, FXR2, PSMD11, RPS7, TMLHE, RNPS1, RAB13, RFC5, MAPK14, P4HB, SRSF10, FEN1, C1orf35, POMGNT2, TMOD3, DUT, RBMX, NDUFA6, INA, PTPN1, CBLN4, AMOT, MTOR, GOPC, KRT80, CNDP2, DNAJC13, SEC23B, TUBB2A, SEC11A, MIOS, PSMD2, GRWD1, DSP, CCT3, ETFB, KDELR1, RAE1, TALDO1, AP2S1, GAR1, HSPD1, AASDHPPT, AKAP8, DDX39A, USP46, ELP1, TOMM22, RAB7A, ZYX, BAZ1B, MDH2, TOMM70, PRPF6, STRIP1, OGT, DBT, HSPB1, SMARCA5, RBM17, ACTR1B, SFPQ, RANBP2, NOC2L, MAGED1, PLEKHA1, ALDOA, HDAC1, CUL4B, SMC1A, CNN3, PPP1CA, ACTR2, GPX4, UBL4A, UBA1, YWHAH, STOML2, CMAS, MCM2, IRAK1, HNRNPDL, MCM5, FDPS, TNRC6A, PDK1, SRPK2, GCN1, LIN7C, MRPS22, ATP1A3, ARL2, NUP155, DNAJC10, NEFL, FHL3, ERLIN1, PIGT, PTK2, HSPA5, RPL14, GRB2, SNRPD3, U2AF1, PPP1CC, MPC2, GNAI2, HNRNPUL1, ALDH3A2, MAP2K1, FARSA, MRPS34, COPB1, PPP4R3A, PFN1, RAI14, COPA, GFM1, MRPL38, KRT17, PPFIA4, VDAC1, PRDX4, HNRNPF, STMN1, POLD1, CRK, NOP56, GTF3C4, MLF2, ARG1, WDR36, PSMB5, AP3M1, MYADM, SNW1, RAB3GAP2, HSP90B1, PPM1F, DARS1, GNAS, RPL34, FANCD2, DCUN1D5, UBE2O, PLK1, ARPC3, SF3B3, DDX41, GTPBP4, ARF3, DNAJB11, GAPDHS, TCAF1, CCT2, MKI67, YWHAZ, EEF1B2, NONO, TRMT1L, MCM6, SDAD1, CTPS1, TTC27, SPTLC1, DNM1L, RAD50, ATP6V1A, VPS4A, ESYT1, PDLIM7, FGB, EXOSC10, PRPF4, MED23, PSMB6, ARPC4, UPF1, MTREX, PGD, MOGS, PYCR3, PRKCD, VPS51, MTMR1, RPS21, UBXN1, PAK4, TRAPPC3, ARAF, TNKS, LANCL1, LONP1, TUBB4B, HLCS, DDX39B, ACAT1, KRT6A, FBXO22, CCT7, ERCC2, YWHAQ, PPFIA3, RBM39, NCOA5, TRA2B, STAT1, NUP160, OCRL, DHX15, DHX33, TPM3, HADHB, DHFR, CALU, ATP5MF, FGA, SEC63, PSMD8, CSTF1, EXOC3, DHX40, RRP12, DNAJC16, KPRP, PRMT3, CYFIP1, SNRPF, PSMD14, ARHGDIA, ATP2A2, MRE11, EEF1D, SRRM2, RPS3, FXR1, SUN1, ERCC3, IMPDH2, ARF4, PKP2, HNRNPD, KRT86, SAP18, PRDX1, TF, LIMA1, SEC16A, CHTOP, ALG13, KRT18, CCT6A, SENP1, ALB, CYRIB, PSMA7, DDX27, RPL13A, AGO2, PCCB, THNSL1, SPTBN1, RPL15, RPS5, ACACB, TMPO, NUP205, COX7A2, HNRNPH2, NAE1, XRCC6, YWHAB, RPS23, TIMM50, DOCK7, MCM7, AVL9, CEPT1, IDH3B, RFC3, ICMT, PGRMC2, RBM15, USO1, LSM12, PRKCB, ABCE1, NAP1L1, PKM, EIF2B3, ACADVL, SMC6, ACOT8, ANXA11, SLC3A2, PCMT1, KIF14, NDUFA12, PRKRA, NXF1, CPSF1, U2SURP, SDR9C7, VRK3, RHOT2, DDX24, FKBP4, ARPC5L, NARS1, CKAP5, BAG2, UMPS, MYO1D, DIS3, PSMD9, TSLIG3A, CHMP2B, CFL1, GNE, DHX29, PIK3R4, PRKAA2, RPN1, KIF11, TPI1, SRSF9, HSPBP1, JCHAIN, PSAT1, PPHLN1, NSF, DNAJA3, CDC45, RPS3A, UNC45A, LBR, DLG1, MYBBP1A, CDK5, LPCAT1, NDUFA9, TFIP11, IST1, UQCRC1, SEC23A, MACROH2A1, EIF3G, PDK3, DDX10, TAB3, HBA1, UBE2D3, AQR, PRPSAP1, IPO9, UBA3, MAD2L1, PABPC1, YTHDC2, AP3D1, EIF2B4, VPS52, HSD17B12, ECI2, PTPRK, WDR6, PCNA, ERCC6L, RBBP4, NOLC1, MRPL16, SRBD1, DDX17, ACOT7, ASS1, RABL3, ALDH1B1, MACF1, PDLIM1, PTPN11, VAPA, RPS14, SRCIN1, SAFB, MEN1, DCAF7, GSK3B, MYO1B, NUP93, NLN, RBM26, ANXA2, NPEPPS, PDCD6, CNP, SMC2, RCC2, RPS11, TMEM33, PLRG1, PSMA6, DDB1, HNRNPA1, DYNLL2, EIF3E, PURB, SLC25A4, LRBA, PAPOLG, TLN1, MTMR6, SND1, NUCLEOLIN, FARSB, SAE1, MYH14, DERL1, DHX9, COPB2, SH3GL1, RFC4, MAGOH, XIAP, CKB, SMG7, RPL11, SFXN1, ABCF3, BLVRA, MCCC1, EXOC6, FBXW11, KPNA6, NUP88, MRPL43, HNRNPL, SYPL1, LDHB, SMARCA1, HNRNPM, GPI, CTPS2, UQCRC2, HSP90AA1, POLDIP3, ARF5, ORC5, RACK1, ACLY, MYO6, PHKA1, EIF3A, SUPT16H, EIF3I, PPA1, STT3A, CDK2, SRSF11, NDUFA2, SMPD4, LRRFIP2, NUP85, CAND1, RPS6, ARPC1B, CORO1C, HPRT1, TYMS, KRT14, GLUD1, PSMC5, NSUN2, IFT172, PHKB, EIF3B, PAPOLA, PHF8, PFKM, TUBB6, XPO1, FLNA, IPO7, ZNRD2, MMS19, RPL9, NIPSNAP1, ATG9A, BCCIP, YTHDF2, IMPA1, KRT10, EPRS1, PC, ALYREF, PABPC4, C3, PFN2, UGGT1, FAU, EIF4H, KRT71, SMC4, SYNCRIP, ALDH7A1, CALM1, SACK1D, EXOSC7, DDX31, TMEM263, WDR1, PLBD1, CDIPT, UGDH, IGF2BP2, SMARCAD1, CHEK1, PRMT5, SSR4, DDX21, DNAJA2, ERH, SENP3, RAB2A, HSDL2, PPT1, PSMA2, HSP90AB1, HBS1L, STK26, CDC42BPB, MAP4K3, TRMU, ECHDC1, PDHB, RPL30, AHCY, MCM3, S100A11, CPSF6, SON, SSBP1, LAS1L, TUBA1B, BUB3, HK2, SFN, GRSF1, NDRG1, ACTN1, PPM1G, AP2M1, RPS27A, VAPB, RCN2, YWHAG, GTF3C5, CIT, GEMIN5, RANGAP1, ATP5F1B, CAPZA2, PPFIA2, SEC61A1, GAPDH, PPIB, RPL18A, CSNK1D, RPS9, COPG2, CTSD, DBN1, BCLAF1, MATR3, EIF3C, RPLP1, EIF4A2, RPL3, CAPRIN1, TUBG1, PDLIM4, DICER1, PKP4, PHB2, SLC25A3, TRIM27, RPS13, PDCD11, RARS1, EFHD2, SNRPA1, WWOX, GOT1, ATP5F1C, EIF3L, NTPCR, AP2B1, SRSF6, PTGR3, PRPSAP2, DDX42, CAT, HSPA8, RAB18, ABHD16A, ADSL, UQCRFS1, RPL36A, EEFSEC, CUL5, PRMT1, RARS2, LMNA, TBL3, KRT4, PSMD3, RUVBL2, KPNB1, CYB5R3, UBE3C, HECTD1, SLC25A5, PAFAH1B3, RPL24, SNX6, ACACA, MARK2, NDUFV2, WDR77, EMC8, DLST, AFG3L2, PSMA4, ARPC5, API5, MDH1, RRM1, PHGDH, DNAJA1, PNN, WDR11, SCYL1, PURA, NGLY1, UBA2, CSK, CPVL, NCAPH, ATP6V0D1, AP2A2, AKAP8L, NUMBL, HNRNPA3, AIFM1, PIGK, AHCYL1, RRAGA, TFAM, MTA2, CUL1, SLC27A4, USP36, RPL17, TUBGCP3, POLR1C, THRAP3, DIAPH1, ABCF1, NMD3, MYH10, CPSF7, TBCE, PCBP2, FAR1, HNRNPH1, LYPLA2, RHEB, PIP4K2A, GMCL1, GORASP2, DROSHA, ATG3, NUMA1, KRT8, DDX5, HSD17B11, OTUB1, PSMC4, ACADSB, ATP5MG, FLNB, YARS1, CCT8, DDX23, CORO1B, BAG4, SPTAN1, EHD4, EIF4A1, LARP1, CACYBP, SSB, PABPN1, PSMB2, RPL5, RPL10, GLA, PEX3, XPOT, NUP107, HDLBP, MAP2K2, NT5DC2, ILF3, DHX57, CDC42BPA, MOCOS, ARL3, MAP4K4, CAPZB, INTS7, PYCR1, PRKAG1, KRT13, LDHA, DDX19A, GANAB, PSMC3, SLC16A1, KPNA3, RPS27, CLNS1A, DOCK11, DBNL, RPSA, DECR1, MYL6B, PSPC1, LRRC14, AHSA1, ABCB7, BLMH, RPL18, NDUFV1, XPO5, COG1, HYOU1, VPS26A, COXFA4, TOP2A, SNX2, USP9X, ARPIN, CDC40, RRBP1, YWHAE, TRAF4, LUC7L3, SNRNP200, MRPL37, PHKG2, SAMHD1, CCDC47, MSH2, PITHD1, MTPAP, PPP2R2A, ALDH9A1, CASK, EMD, FLII, TUBB4A, DYNLL1, DHX37, ATP6V1H, HNRNPH3, SUCLG2, TBR1, PEF1, UQCR10, DHX30, SAFB2, TAOK2, BCKDK, G3BP2, PRDX6, CTBP2, MOV10, HNRNPAB, TCP1, LMNB2, DNAJB6, HNRNPLL, GTF3C1, AARS1, SLC2A1, EIF2S3, ARPC1A, PPIA, NDUFA10, TEKT1, CLPB, DHRS7B, IGF2BP1, FABP5, GTPBP1, KARS1, AJUBA, MRPS9, TUBA4A, TPM1, TOP1, ATP5F1A, IARS2, CFL2, TRIP12, DDOST, GNL2, DIMT1, EEF1E1, KIF2A, SNRPA, AAR2, RUVBL1, POLE, DSG1, NAMPT, HP1BP3, PRDX5, VWA8, TANC1, PSMD4, IARS1, NME1, SHMT2, ERLIN2, STAU1, CAMK4, BAZ1A, GNL3L, INTS1, NUDT21, PSMC6, YLPM1, CDC23, RANBP1, ARGLU1, HSPE1, TRIP13, KRT1, DDX47, COPS8, PFDN2, MPO, CPSF3, EPB41L3, AGAP3, CLTA, GNB1, PUSL1, DPYSL4, PYGB, HARS2, KRT5, ANKS1B, RCC1, WDR5, TARS2, NDUFS3, HSDL1, STRAP, DDX18, MPP7, UBTF, ANXA7, APOD, C1QBP, DPYSL2, PRKACB, RAB14, PDHA1, STRBP, PGM3, TNPO1, THOC3, DDX1, FAM120A, YARS2, STUB1, RPS25, SERPINA1, NCBP1, DYNC1LI1, IQGAP1, ELAVL1, ATXN10, RIF1, RPS15A, DNAJC7, GSN, DSTN, PRPF8, DYNC1H1, COPS4, LIG3, SUMO1, CLTC, PSMD1, TNPO3, ERBIN, S100A14, GPSM1, ATXN2L, NAP1L4, EEF1G, OPA1, HSPA4L, HSPA9, UCK2, PPIL1, PSMD13, PRKAR2A, ACTC1, PA2G4, EIF5, ACBD3, TRAP1, UBE2N, FTSJ3, IK, GOT2, SRSF2, MCM4, POLR2B, SMC5, SRSF3, ABCB10, SEC22B, CAD, AFDN, BTAF1, FUBP3, TBK1, EXOC4, PWP1, ARL1, RPL10A, KEAP1, CHCHD3, ERMP1, BSG, LMNB1, LIMD1, DDX49, SMARCA4, PPP2R1A, NEK9, TJP1, UFL1, RPL23, PLOD1, PSMA3, TAGLN2, RPLP0, SNRPD1, HSPA4, VCL, KRT79, RPA1, ZBTB33, MCU, SF3B1, DHCR7, LTF, DDX54, PPFIA1, NCCRP1, NNT, NACA, CS, GALK1, DDX3X, PLS3, GTF3C3, GDI2, DCTN1, NUP153, LSM14B, SLC25A25, SUCLA2, AP3B1, MYL6, PSMD6, ATP2B1, SSRP1, XPO7, EIF4B, FUS, SLC25A1, NAA40, ACTN4, MRPS27, RPL4, PRDX3, ERP44, DKC1, PSMC1, NME2, SLC1A5, SERPINH1, SF3B2, AP2A1, PYGL, ATXN2, SKP1, USP7, NDUFS7, DHX36, CBS
